Gene lists read by software from the paper's tables and supplementary files (Rummagene). Names were converted to human gene symbols, whatever the organism studied; row order is not kept.

Genes (29): SDHA MFN2 SIRT1 DLST BCL2L11 BIK PTEN FOXJ3 BAG5 MFF MTFP1 ARL2 TFAM MCOLN1 IDH2 BNIP3 MCU PRDX3 BAX BCL2 SIRT3 CASP9 PHB1 GPX1 PPIF KEAP1 NCOA3 PARP2 MICU1
Column: fcell-09-653522.nxml--Targets
Caption: and Saini, 2021 (Table 1) since they regulate important transcripts impacting different mitochondrial pathways (**Table 2**)  Mitochondrial-related targets and pathways modulated by MitomiRMFFTFAMKEAP1BCL2 and XIAPBCL2L11BCL2ARL2SOD2, TRXR2, and GPX2BIM-SMFN2PTENMCUMOAP1; PTEN; BIMNCOA3PHBPINKFOXJ3BAXMCL 1 and BAXPGC1αATP5G1 and ATPIF1SIRT3SDHABMF; CYCTXNRD2; SOD2SIRT1Notch2CASP9OPTN, MFN2, and NDP52MCL1; DR4BIKMTP18MCL1; HAX1BNIP3CypDDLSTPARP-2BAG5PINK1 and ParkinBCL2, MCL1, BCL2L11, and XIAPSIRT1, TFAM, and NRF1MT-COI, COX11, and COQ10BSIRT1 and PRDX3GPX1IDH2MICU1PGC1aTRPML1PRDX3

Paper: PMC8249810
